Source: Rummagene, which extracts columns of genes from supplementary tables. Genes are given as human symbols even where the study used another organism, and not in the table's order.

Genes (36): ACSL4, AKR1C1, AKR1C2, AKR1C3, ALOX12, ALOX15, ALOX15B, ALOX5, ATP5MC3, CARS1, CBS, CHAC1, CISD1, CRYAB, CS, DPP4, EMC2, FANCD2, FDFT1, GCLC, GCLM, GLS2, GPX4, GSS, HMGCR, HSPB1, LPCAT3, MT1G, NCOA4, NFE2L2, PTGS2, RPL8, SAT1, SLC7A11, TFRC, TP53
Column: aging-12-103553-s006..xlsx-Sheet1-id; aging-12-103553-s002.xlsx-Sheet1-id
Caption: (T), and tumor metastasis (M) correlated with the OS of ccRCC patients (Figure 6C; **Supplementary Table 6**)

Paper: PMC7425493
